Paper: PMC6780978
Gene lists read by software from the paper's tables and supplementary files (Rummagene). Names were converted to human gene symbols, whatever the organism studied; row order is not kept.

Column: micromachines-10-00573.nxml--Set_No
Caption: cutting parameters and the tool nose radius set in this study are listed in **Table 1**  The cutting parameters applied in the simulationS1C2C3C4C5S2S3
Genes (5): C2, C3, C4A, C5, PSMD1
